Paper: PMC12377291
Gene lists read by software from the paper's tables and supplementary files (Rummagene). Names were converted to human gene symbols, whatever the organism studied; row order is not kept.

Column: v1.xml-Table_1-Differentially_upregulated_genes_in_Cluster_5
Genes (20): GAPDH KRT8 FTH1 EEF1A1 S100A6 NACA PHLDA2 CFL1 SERF2 XAGE2 UBB MIF UBA52 TPT1 HSPB1 FAU S100A11 S100P ACTB KRT18

Column: v1.xml-Table_1-Unnamed_4
Genes (12): ZNF292 POLR2J3 AAK1 ATG9B N4BP2L2 CSF3R WSB1 LONP2 REV3L ATXN2 TAF1D ATP10D
